Paper: PMC6456868
Gene lists read by software from the paper's tables and supplementary files (Rummagene). Names were converted to human gene symbols, whatever the organism studied; row order is not kept.

Column: pr8b00895_si_002.xlsx-Table_S1-Table_S1_List_of_identified_ADPr_peptides_and_abundances_using_Af1521_workflow
Caption: pr8b00895_si_002.xlsx
Genes (145): ACADM, ACTB, ACTC1, ACTN4, ACTR2, ALDH1A2, ALDOA, ANXA11, ANXA4, ANXA5, APPL1, ARHGDIA, ARHGDIB, ARHGEF1, ARPC1B, ATG16L2, ATP5F1B, BCAP31, CA2, CACYBP, CALM2, CALR, CAMK2D, CAP1, CASK, CCT4, CCT7, CEBPZOS, CEP250, CFAP157, CFL1, CNDP2, CSTB, CTSZ, DBI, DECR1, DHX15, DNAJC21, DPH6, DSP, EEF1A1, EEF1B2, EEF2, ENO1, FABP5, GAPDH, GATB, GLUD1, GSN, GSR, H1-3, H2BC18, HMGA1, HMGB1, HMGB2, HMGN2, HNRNPU, HSP90AA1, HSP90AB1, HSP90B1, HSPA5, HSPA8, HSPA9, HSPD1, ITGB2, KLC2, LAMTOR3, LASP1, LCP1, LDHA, LDHB, LGALS1, LIPC, LMNA, LMNB1, MSN, MYH9, MYL6, NASP, NME1-NME2, NPC2, NPM1, OGFR, OLA1, P4HB, PARK7, PARP1, PARP10, PARP14, PARP9, PCMT1, PDIA3, PFN1, PGAM1, PGK1, PKM, PLEK, POLR3E, PPFIBP2, PPIA, PPIB, PRDX1, PRKCSH, RAN, RNF114, RPL10A, RPL11, RPL13A, RPL15, RPL18A, RPL19, RPL26, RPL27A, RPL3, RPL6, RPL8, RPS18, RPS27A, RPS3A, RPS4X, RPS5, RPS6, RPS8, S100A11, S100A4, SFPQ, SIRAL1, SLC25A31, SQSTM1, SRSF3, STIP1, STMN2, TMSB10, TMSB4X, TPM3, TPM4, TPT1, TUBA1C, TUBB4B, UMODL1, VDAC1, WDR1, XRCC5, YWHAE, ZNF26

Column: pr8b00895_si_002.xlsx-Table_S3-Table_S3_List_of_enriched_proteins_and_abundances_using_10H_antibody_workflow
Caption: pr8b00895_si_002.xlsx
Genes (1901): A2M, AAAS, AARS1, AARS2, AATF, ABCD1, ABCD3, ABCE1, ABCF1, ABCF2, ABHD12, ABHD16A, ABI1, ABT1, ACAD11, ACAD9, ACADM, ACADVL, ACAT1, ACBD5, ACIN1, ACLY, ACO2, ACOT8, ACOT9, ACOX3, ACSL1, ACSL4, ACSL5, ACTB, ACTC1, ACTL6A, ACTN1, ACTN4, ACTR1B, ACTR2, ACTR3, ADAR, ADGRE2, ADNP, ADRM1, AFDN, AFG3L2, AGK, AGO2, AGPAT5, AGPS, AGRN, AHCTF1, AHNAK, AHNAK2, AHSG, AIFM1, AIMP1, AIMP2, AK2, AKAP13, AKAP17A, AKAP8, AKAP8L, ALB, ALCAM, ALDH16A1, ALDH18A1, ALDH1L2, ALDH9A1, ALDOA, ALYREF, AMPD2, AMPD3, ANAPC1, ANAPC2, ANAPC5, ANAPC7, ANP32A, ANP32B, ANP32E, ANPEP, ANXA1, ANXA11, ANXA2, ANXA5, ANXA6, AP1B1, AP1G1, AP1M1, AP1S2, AP2A1, AP2A2, AP2B1, AP2M1, AP3B1, AP3D1, AP3M1, AP3S1, APEH, APEX1, API5, APMAP, APOA1, APOBR, APOD, APOOL, APP, AQR, ARAP1, ARCN1, ARG1, ARGLU1, ARHGAP30, ARHGAP4, ARHGAP45, ARHGDIA, ARHGEF1, ARHGEF2, ARID1A, ARID1B, ARIH1, ARL8B, ARMC8, ARMCX3, ARPC1B, ARPC2, ARPC4, ASCC2, ASCC3, ASPH, ATAD2, ATAD3A, ATG3, ATM, ATP13A1, ATP1A1, ATP1B3, ATP2A2, ATP2B1, ATP5F1A, ATP5F1B, ATP5F1C, ATP5MF-PTCD1, ATP5MG, ATP5PB, ATP5PD, ATP5PO, ATP6AP1, ATP6AP2, ATP6V0A1, ATP6V0A2, ATP6V0D1, ATP6V1A, ATP6V1B2, ATP6V1C1, ATP6V1E1, ATP6V1H, ATRX, ATXN2L, AUP1, AZGP1, B3GALT6, B3GAT3, BABAM2, BAG6, BAZ1A, BAZ1B, BAZ2A, BCAP31, BCAS2, BCKDHA, BCKDK, BCL2L13, BCL2L2, BCLAF1, BECN1, BIN2, BLMH, BMS1, BOP1, BPTF, BRD1, BRD2, BRD4, BRIX1, BROX, BRPF1, BSG, BST1, BST2, BUB3, BYSL, BZW1, BZW2, C12orf43, C19orf47, C1QBP, C2CD2L, C3, CA2, CAD, CALM2, CALML3, CALML5, CALR, CALU, CAND1, CANX, CAP1, CAPG, CAPN1, CAPN2, CAPNS1, CAPRIN1, CAPZA1, CAPZB, CASP14, CAST, CAT, CBLL1, CBX1, CBX3, CBX5, CC2D1B, CCAR1, CCAR2, CCDC137, CCDC47, CCDC86, CCDC88A, CCDC88B, CCT2, CCT3, CCT4, CCT5, CCT6A, CCT7, CCT8, CD109, CD14, CD163, CD2BP2, CD36, CD44, CDC23, CDC27, CDC37, CDC40, CDC42, CDC5L, CDC73, CDK11B, CDK13, CDK5RAP3, CDK9, CDKN2AIP, CDSN, CEBPZ, CELF2, CEMIP, CERS2, CES1, CFL1, CHAMP1, CHCHD3, CHD1, CHD2, CHD4, CHD7, CHERP, CHI3L1, CHID1, CHMP4B, CHP1, CHPF2, CHSY1, CHTOP, CKAP4, CKM, CLEC11A, CLIC1, CLP1, CLPB, CLPX, CLTA, CLTB, CLTC, CLU, CMAS, CMSS1, CNOT1, CNOT3, CNP, COIL, COL1A1, COL1A2, COL6A1, COL7A1, COLGALT1, COPA, COPB1, COPB2, COPE, COPG1, COPS2, COPS4, COPS6, CORO1A, CORO1B, CORO1C, CORO7, COX4I1, COX5A, CPA4, CPM, CPSF1, CPSF2, CPSF3, CPSF4, CPSF6, CPSF7, CPT1A, CPT2, CPVL, CREB1, CRNKL1, CRTAP, CS, CSDE1, CSE1L, CSF1R, CSNK1A1, CSNK1G1, CSNK2A1, CSNK2A2, CSNK2B, CSTB, CSTF1, CSTF2, CSTF3, CTBP1, CTCF, CTNNBL1, CTNND1, CTPS1, CTR9, CTSD, CTSG, CTSL, CTTN, CUL4A, CUL4B, CUX1, CWC15, CWC22, CWC27, CXXC1, CYB5R3, CYC1, CYFIP1, CYP1B1, CYTH4, DAB2, DAP3, DARS1, DARS2, DAXX, DBN1, DBNL, DBT, DCAF1, DCAF13, DCD, DCTN1, DDB1, DDOST, DDRGK1, DDX1, DDX10, DDX17, DDX18, DDX21, DDX23, DDX24, DDX27, DDX28, DDX31, DDX39B, DDX3X, DDX3Y, DDX41, DDX42, DDX46, DDX47, DDX49, DDX5, DDX50, DDX54, DDX6, DDX60L, DECR1, DEK, DENND4B, DGKZ, DHX15, DHX16, DHX30, DHX37, DHX38, DHX8, DHX9, DIABLO, DIAPH1, DIDO1, DIMT1, DIRAS2, DKC1, DLAT, DLD, DLST, DNAJA1, DNAJA2, DNAJA3, DNAJB11, DNAJC10, DNAJC11, DNAJC13, DNAJC17, DNAJC3, DNAJC7, DNAJC8, DNAJC9, DNM2, DNMT1, DNMT3A, DNTTIP1, DNTTIP2, DOCK10, DOCK2, DOCK8, DPF2, DPM1, DPYSL2, DRAP1, DRG1, DSC1, DSG1, DSP, DYNC1H1, DYNC1I2, EBNA1BP2, ECH1, EDEM3, EEF1A1, EEF1B2, EEF1D, EEF1G, EEF2, EFHD2, EFTUD2, EHBP1L1, EHD1, EHD4, EHMT1, EIF2AK2, EIF2B2, EIF2B3, EIF2B5, EIF2S1, EIF2S2, EIF2S3, EIF3A, EIF3B, EIF3CL, EIF3D, EIF3E, EIF3F, EIF3G, EIF3H, EIF3I, EIF3J, EIF3L, EIF3M, EIF4A1, EIF4A2, EIF4A3, EIF4B, EIF4G1, EIF4G2, EIF5, EIF5B, EIF6, ELAVL1, EMC1, EMC7, EMILIN2, EML4, EMSY, ENO1, EP400, EPB41L2, EPPK1, EPRS1, EPS15, ERAL1, ERBIN, ERCC2, ERCC3, ERGIC3, ERLIN1, ERLIN2, ERMP1, ERO1A, ERP29, ERP44, ESYT1, ESYT2, ETF1, ETFA, ETV6, EVPL, EWSR1, EXOSC10, EXOSC2, EXOSC5, EXOSC6, EXOSC7, EXOSC8, EXOSC9, EZH2, EZR, FABP5, FAF2, FAM120A, FAR1, FAR2, FARSB, FASN, FAT1, FBL, FCER1G, FCGBP, FCGR1A, FCGR2C, FCHSD1, FDFT1, FERMT3, FGB, FGR, FH, FIP1L1, FKBP15, FKBP5, FKBP8, FLG, FLG2, FLII, FLNA, FLNB, FLOT1, FLOT2, FMNL1, FMNL2, FMNL3, FN1, FNDC3A, FRG1, FSCN1, FTSJ3, FUBP1, FUBP3, FUS, FXR2, FYN, FYTTD1, G3BP1, G3BP2, GAK, GALK1, GALNT2, GANAB, GAPDH, GATAD2A, GATAD2B, GCC2, GCN1, GDAP2, GET3, GFM2, GFUS, GGCT, GIGYF2, GIMAP8, GIT2, GLG1, GLS, GLUD1, GLUL, GLYR1, GM2A, GMPS, GNAI2, GNAI3, GNB1, GNB2, GNL2, GNL3, GNPAT, GNS, GOLGA2, GOLGA3, GOLGA5, GOLGB1, GOLIM4, GOT2, GPC4, GPI, GPKOW, GPS1, GPX1, GRIPAP1, GRN, GRPEL1, GRSF1, GSDMA, GSN, GSPT1, GTF2F1, GTF2H2, GTF2I, GTF3C1, GTF3C2, GTF3C3, GTF3C4, GTF3C5, GTPBP1, GTPBP4, GYS1, H1-0, H1-10, H1-3, H1-5, H2AC11, H2AC21, H2AC6, H2AZ1, H2BC11, H2BC15, H2BC18, H3C1, H4C1, H6PD, HADH, HADHA, HADHB, HAL, HARS2, HAT1, HBA1, HBB, HCFC1, HCLS1, HDAC1, HDAC2, HDGF, HDGFL2, HDLBP, HEATR1, HEATR3, HELZ2, HIP1R, HIVEP3, HK1, HK2, HLA-A, HLA-B, HLA-DRB1, HLA-E, HM13, HMGB1, HMGN5, HMOX1, HNRNPA0, HNRNPA1, HNRNPA2B1, HNRNPA3, HNRNPAB, HNRNPC, HNRNPD, HNRNPDL, HNRNPF, HNRNPH1, HNRNPH2, HNRNPH3, HNRNPK, HNRNPL, HNRNPM, HNRNPR, HNRNPU, HNRNPUL1, HNRNPUL2, HP, HP1BP3, HRNR, HS2ST1, HSD17B10, HSD17B12, HSD17B4, HSP90AA1, HSP90AB1, HSP90B1, HSPA1A, HSPA4, HSPA5, HSPA8, HSPA9, HSPB1, HSPD1, HSPE1, HSPH1, HTATSF1, HTT, HUWE1, HYOU1, IARS1, IARS2, ICAM1, IDE, IDH2, IDH3A, IFI16, IFI35, IGF2BP2, IGF2BP3, IGF2R, IK, IKBIP, IL1B, ILF2, ILF3, IMMT, IMPDH1, IMPDH2, INA, INF2, INPPL1, INTS10, INTS11, INTS13, INTS14, INTS2, INTS3, INTS4, INTS7, INTS8, IPO4, IPO7, IQGAP1, IQGAP2, IRAG2, IRGQ, IST1, ISY1, ITGAL, ITGAM, ITGAV, ITGAX, ITGB1, ITGB2, ITGB5, ITGB7, ITPR1, ITPR2, ITPRIP, IVD, IVL, IWS1, JCHAIN, JUNB, JUP, KANK2, KARS1, KCNAB2, KDM1A, KDM2A, KHDRBS1, KHSRP, KIDINS220, KIF2A, KIF5B, KLC1, KLK10, KPNA4, KPNB1, KPRP, KRI1, KRR1, KRT1, KRT10, KRT13, KRT14, KRT16, KRT17, KRT2, KRT23, KRT33B, KRT35, KRT36, KRT4, KRT5, KRT6A, KRT6B, KRT71, KRT75, KRT77, KRT78, KRT80, KRT82, KRT83, KRT85, KRT9, KTN1, LACTB, LAMP2, LAMTOR1, LAP3, LARP1, LARP4B, LARP7, LARS1, LAS1L, LASP1, LAT2, LBR, LCN1, LCP1, LCP2, LDHA, LDHB, LEMD2, LEO1, LETM1, LGALS1, LGALS7, LGALS9B, LIG3, LIMA1, LMAN1, LMAN2, LMNA, LMNB1, LMNB2, LONP1, LONP2, LPCAT2, LPL, LPXN, LRCH1, LRCH4, LRIF1, LRPPRC, LRRC59, LRRC8A, LRRC8C, LRRFIP1, LSG1, LSM3, LTAP1, LTF, LTV1, LUC7L2, LYN, LYZ, MACF1, MACROH2A1, MACROH2A2, MAD1L1, MAFB, MAGT1, MAK16, MAN1A1, MAN1B1, MAP1S, MAP4, MAP4K4, MAPRE1, MAT2A, MATR3, MBD2, MCAT, MCM2, MCM3, MCM4, MCM5, MCM6, MCM7, MDH1, MDH2, MDN1, ME2, MED17, MEF2D, MEN1, MEPCE, MFAP1, MGAT1, MIA2, MIA3, MIDEAS, MIOS, MKI67, MLEC, MMP14, MMP9, MNDA, MOGS, MOV10, MPHOSPH10, MPHOSPH8, MRE11, MRPL1, MRPL11, MRPL15, MRPL17, MRPL18, MRPL19, MRPL2, MRPL21, MRPL28, MRPL3, MRPL37, MRPL38, MRPL39, MRPL4, MRPL41, MRPL43, MRPL46, MRPL58, MRPS22, MRPS23, MRPS26, MRPS27, MRPS28, MRPS30, MRPS31, MRPS34, MRPS5, MRPS7, MRPS9, MRTO4, MSH2, MSH6, MSN, MSR1, MT-CO2, MTA1, MTA2, MTCH1, MTCH2, MTDH, MTG2, MTHFD1, MTHFD1L, MTHFD2, MTIF2, MTPAP, MTREX, MTSS1, MVP, MX2, MYBBP1A, MYH14, MYH2, MYH7, MYH8, MYH9, MYL11, MYL12A, MYL6, MYO18A, MYO1B, MYO1C, MYO1E, MYO1F, MYO1G, MYO5A, MYO6, MYO9B, MYOF, NAA15, NACA, NAP1L1, NAP1L4, NAPA, NAPG, NAPRT, NARS1, NASP, NAT10, NBAS, NBN, NCBP1, NCBP3, NCCRP1, NCKAP1L, NCLN, NCOA5, NCSTN, NDC1, NDUFA10, NDUFB10, NDUFB5, NDUFS1, NDUFS2, NDUFS3, NDUFV1, NECTIN2, NEK9, NELFB, NELFCD, NEMF, NES, NF2, NFS1, NGDN, NIBAN1, NIBAN2, NIFK, NIPBL, NKRF, NLRX1, NME1, NMI, NNT, NOC2L, NOC3L, NOC4L, NOL10, NOL11, NOL6, NOL8, NOLC1, NOMO1, NONO, NOP14, NOP16, NOP2, NOP53, NOP56, NOP58, NOP9, NOTCH1, NPEPPS, NPM1, NRAS, NRDC, NRP1, NSD3, NSF, NSMCE3, NSRP1, NSUN2, NSUN4, NSUN5, NT5DC2, NT5E, NUCB1, NUCB2, NUCKS1, NUCLEOLIN, NUDC, NUDCD1, NUDT21, NUFIP2, NUMA1, NUMB, NUP107, NUP133, NUP153, NUP155, NUP160, NUP188, NUP205, NUP210, NUP214, NUP35, NUP37, NUP43, NUP50, NUP54, NUP58, NUP62, NUP85, NUP88, NUP93, NUP98, NVL, NXF1, OCIAD1, OGDH, OGT, OLA1, OPA1, OS9, OSBPL8, OXA1L, OXR1, P3H1, P3H2, P4HA1, P4HB, PA2G4, PABPC1, PABPC4, PACSIN2, PAF1, PAICS, PARP1, PARP14, PARP9, PBRM1, PBXIP1, PCBP1, PCBP2, PCF11, PCID2, PCM1, PCNA, PCYT1A, PDCD11, PDCD6IP, PDCL3, PDHA1, PDHB, PDIA3, PDIA4, PDIA5, PDIA6, PDK3, PDLIM5, PDP1, PDPR, PDS5A, PDS5B, PELP1, PES1, PEX14, PFN1, PGAM1, PGAM5, PGK1, PGRMC1, PHB1, PHB2, PHF14, PHF3, PHF5A, PHGDH, PHIP, PI4KA, PICALM, PIEZO1, PIH1D1, PKM, PKP1, PKP3, PLAUR, PLD3, PLEC, PLEKHO1, PLEKHO2, PLIN3, PLOD1, PLOD3, PLRG1, PLS3, PLXNB2, PML, PNKP, PNN, PNP, PNPLA6, PNPT1, POF1B, POGK, POGZ, POLDIP2, POLDIP3, POLG, POLR1A, POLR1B, POLR1C, POLR1E, POLR1F, POLR1G, POLR2A, POLR2B, POLR2C, POLR2E, POLR3A, POLR3F, POM121C, POP1, POR, PPAN, PPFIBP1, PPHLN1, PPIA, PPIB, PPIG, PPIH, PPL, PPM1G, PPP1CA, PPP1CB, PPP1CC, PPP1R10, PPP1R18, PPP1R9B, PPP2R1A, PPP2R2A, PPP3CA, PPP4R2, PPP4R3A, PPP4R3B, PPP6R1, PPT1, PRDX1, PRDX2, PRDX3, PRDX4, PREB, PRKAR2A, PRKCD, PRKCSH, PRKDC, PRMT1, PRMT5, PRPF19, PRPF3, PRPF31, PRPF38A, PRPF4, PRPF40A, PRPF6, PRPF8, PRPS2, PRRC2C, PSIP1, PSMA1, PSMA2, PSMA3, PSMA4, PSMA5, PSMA6, PSMA7, PSMB1, PSMB10, PSMB2, PSMB3, PSMB4, PSMB6, PSMB7, PSMB8, PSMB9, PSMC1, PSMC2, PSMC3, PSMC4, PSMC5, PSMC6, PSMD1, PSMD11, PSMD12, PSMD13, PSMD14, PSMD2, PSMD3, PSMD4, PSMD6, PSMD7, PSMD8, PSME1, PSME4, PSPC1, PTBP1, PTCD3, PTDSS1, PTGS1, PTK2B, PTMA, PTPN1, PTPN12, PTPN2, PTPN6, PTPRC, PTPRJ, PUF60, PUM3, PURA, PUS1, PWP1, PWP2, PYCR1, PYCR2, QPCTL, RAB11B, RAB13, RAB14, RAB1B, RAB3GAP1, RAB3GAP2, RAB5C, RAB7A, RABL3, RAC2, RACK1, RAD21, RAD23B, RAD50, RAE1, RALA, RALY, RAN, RANBP10, RANBP2, RANBP9, RANGAP1, RARS1, RARS2, RASA4, RASAL3, RAVER1, RBBP4, RBBP5, RBBP6, RBM10, RBM12B, RBM14, RBM15, RBM15B, RBM17, RBM19, RBM22, RBM25, RBM26, RBM27, RBM28, RBM3, RBM34, RBM39, RBM4, RBM47, RBM5, RBM6, RBM8A, RBMX, RCC1, RCC2, RCL1, RCN1, RCOR1, RECQL, REPS1, RFC2, RFC4, RFC5, RHBDF2, RHOT2, RIOX1, RLF, RMDN3, RMND1, RNF2, RNF20, RNF213, RNF40, RNH1, RNPS1, RO60, ROCK1, ROCK2, RP2, RPA1, RPF2, RPL10, RPL10A, RPL11, RPL12, RPL13, RPL13A, RPL14, RPL15, RPL17, RPL18, RPL18A, RPL19, RPL21, RPL22, RPL23, RPL23A, RPL24, RPL26L1, RPL27, RPL27A, RPL28, RPL29, RPL3, RPL30, RPL31, RPL32, RPL34, RPL35, RPL35A, RPL36, RPL36AL, RPL38, RPL4, RPL5, RPL6, RPL7, RPL7A, RPL7L1, RPL8, RPL9, RPLP0, RPLP2, RPN1, RPN2, RPP38, RPRD1A, RPRD1B, RPS10, RPS11, RPS12, RPS13, RPS14, RPS15, RPS15A, RPS16, RPS17, RPS18, RPS19, RPS2, RPS20, RPS21, RPS25, RPS26, RPS27A, RPS28, RPS3, RPS3A, RPS4X, RPS4Y1, RPS5, RPS6, RPS8, RPS9, RPSA, RPUSD3, RRBP1, RRP1, RRP12, RRP1B, RRP8, RRP9, RRS1, RSBN1, RSF1, RSL1D1, RTCA, RTCB, RTF1, RTN1, RTN4, RTRAF, RUFY1, RUVBL1, RUVBL2, RYBP, S100A11, S100A7, S100A8, S100A9, SACM1L, SAE1, SAFB, SAFB2, SAMHD1, SAMM50, SAP18, SAP30BP, SARS2, SART1, SART3, SATB2, SBSN, SCAF1, SCAF11, SCAMP2, SCAMP3, SCCPDH, SCFD1, SCRIB, SDAD1, SDC2, SDF4, SEC13, SEC16A, SEC22B, SEC23B, SEC24C, SEC61A1, SEC61B, SEC62, SEC63, SEL1L, SEMA7A, SEPTIN9, SERBP1, SERPINA1, SERPINB12, SERPINB3, SERPINB4, SERPINH1, SET, SETD1A, SF1, SF3A1, SF3A2, SF3A3, SF3B1, SF3B2, SF3B3, SF3B4, SFN, SFPQ, SFXN1, SFXN3, SH3GL1, SHMT2, SIN3A, SLAMF8, SLC25A1, SLC25A10, SLC25A11, SLC25A12, SLC25A13, SLC25A19, SLC25A20, SLC25A22, SLC25A24, SLC25A3, SLC25A5, SLC25A6, SLC27A1, SLC27A4, SLC2A1, SLC3A2, SLC4A1AP, SLC4A7, SLTM, SLU7, SMAP2, SMARCA2, SMARCA4, SMARCA5, SMARCB1, SMARCC1, SMARCC2, SMARCD2, SMARCE1, SMC1A, SMC2, SMC3, SMC4, SMC6, SMCHD1, SMPD4, SMU1, SND1, SNRNP200, SNRNP40, SNRNP70, SNRPA, SNRPA1, SNRPB, SNRPB2, SNRPD2, SNRPD3, SNRPE, SNTB1, SNU13, SNW1, SNX2, SNX27, SNX9, SOD2, SON, SP100, SPAG9, SPCS3, SPEN, SPINK5, SPP1, SPTAN1, SPTBN1, SPTBN2, SPTLC1, SQOR, SQSTM1, SRCAP, SRGAP2, SRP14, SRP19, SRP54, SRP68, SRP72, SRPRA, SRPRB, SRRM1, SRRM2, SRRT, SRSF1, SRSF10, SRSF2, SRSF3, SRSF4, SRSF5, SRSF6, SRSF7, SRSF9, SSB, SSBP1, SSR1, SSR4, SSRP1, ST13, STAG2, STAT1, STIM1, STIP1, STK10, STK11IP, STK26, STOM, STOML2, STRAP, STRBP, STRIP1, STRN, STRN3, STRN4, STT3A, STT3B, STX3, STX4, STX7, STXBP2, STXBP3, SUB1, SUGP2, SULT2B1, SUN1, SUN2, SUPT16H, SUPT5H, SUPT6H, SURF6, SUZ12, SYMPK, SYNCRIP, SYNE1, SYNE3, SYNJ2, TAF15, TAGLN2, TALDO1, TAP1, TAP2, TAPBP, TARDBP, TARS2, TASOR, TBC1D5, TBC1D9B, TBCA, TBL2, TBL3, TCERG1, TCIRG1, TCOF1, TCP1, TEFM, TERF2, TERF2IP, TEX10, TEX2, TEX264, TFAM, TFB1M, TFB2M, TFIP11, TFRC, TGFB1, TGM1, TGM2, TGM3, TGOLN2, THOC1, THOC2, THOC3, THOC5, THOC6, THRAP3, THUMPD1, THUMPD3, TIAL1, TIMM44, TIMM50, TKT, TLN1, TLR2, TM9SF1, TM9SF4, TMCO1, TMED9, TMEM201, TMEM209, TMEM214, TMEM33, TMEM40, TMEM43, TMF1, TMOD3, TMPO, TMX1, TNPO1, TOE1, TOLLIP, TOM1, TOMM70, TOP1, TOP2A, TOP2B, TOR1AIP1, TOR1AIP2, TOR4A, TP53BP1, TPD52L2, TPI1, TPM3, TPM4, TPP1, TPP2, TPR, TRA2A, TRA2B, TRAP1, TRIM21, TRIM28, TRIM29, TRIM33, TRIP11, TRIP12, TRMT1, TRMT10C, TRMT1L, TRRAP, TRUB2, TSG101, TSR1, TTC7A, TTN, TUBA1B, TUBA1C, TUBA4A, TUBB, TUBB4B, TUBB6, TUBG1, TUBGCP2, TUFM, TUT7, TWF1, TXNDC5, TXNL1, TYK2, TYMP, U2AF1, U2AF2, U2SURP, UBA1, UBA2, UBAC2, UBAP2L, UBE2J1, UBE3A, UBE4A, UBR4, UBR5, UBTF, UCHL5, UFL1, UGGT1, UNC45A, UNC93B1, UPF1, UPP1, UQCRB, UQCRC1, UQCRC2, UQCRH, USO1, USP10, USP14, USP15, USP39, USP7, UTP14A, UTP15, UTP18, UTP20, UTP25, UTP3, UTP4, UTP6, UTRN, UXS1, VAPA, VAPB, VARS1, VASP, VAV1, VCL, VCP, VDAC1, VDAC2, VDAC3, VIM, VIRMA, VPS26A, VPS35, VPS45, VWA8, WASF2, WBP11, WDFY4, WDR1, WDR12, WDR18, WDR26, WDR3, WDR33, WDR36, WDR43, WDR5, WDR74, WDR75, WDR77, WDR82, WIZ, WTAP, XAB2, XIRP1, XPO1, XRCC1, XRCC5, XRCC6, XRN2, YBX1, YLPM1, YME1L1, YTHDC1, YTHDF2, YWHAB, YWHAE, YWHAG, YWHAH, YWHAQ, YWHAZ, YY1, ZC3H11A, ZC3H13, ZC3H14, ZC3H18, ZC3H4, ZC3HAV1, ZEB2, ZFR, ZGPAT, ZMPSTE24, ZMYM3, ZMYM4, ZNF185, ZNF318, ZNF326, ZNF516, ZNF622, ZNF638, ZNF800, ZRANB2, ZW10, ZYX

Column: pr8b00895_si_002.xlsx-Table_S4-Table_S4_List_of_proteins_in_the_PPI_complexes_not_explicitly_labeled_in_Figure_7
Caption: pr8b00895_si_002.xlsx
Genes (14): ACTB, ACTC1, ACTR2, ARPC1B, GAPDH, GSN, LASP1, LCP1, MYH9, MYL6, PRDX1, TPM3, TPM4, VDAC1

Column: pr8b00895_si_002.xlsx-Table_S4-Unnamed_1
Caption: pr8b00895_si_002.xlsx
Genes (20): EEF1B2, RPL10A, RPL11, RPL13A, RPL15, RPL18A, RPL19, RPL26, RPL27A, RPL3, RPL6, RPL8, RPS18, RPS27A, RPS3A, RPS4X, RPS5, RPS6, RPS8, TPT1

Column: pr8b00895_si_002.xlsx-Table_S4-Unnamed_2
Caption: pr8b00895_si_002.xlsx
Genes (14): CCT4, CCT7, HSP90AA1, HSP90AB1, HSP90B1, HSPA5, HSPA8, HSPA9, HSPD1, PDIA3, PPIA, STIP1, TUBA1C, TUBB4B

Column: pr8b00895_si_002.xlsx-Table_S4-Unnamed_3
Caption: pr8b00895_si_002.xlsx
Genes (7): DHX15, HMGA1, HNRNPU, LMNA, LMNB1, SFPQ, SRSF3

Column: pr8b00895_si_002.xlsx-Table_S4-Unnamed_4
Caption: pr8b00895_si_002.xlsx
Genes (10): ALDOA, CA2, CALM2, GSR, LDHA, LDHB, PGAM1, PGK1, PKM, TMSB4X

Column: pr8b00895_si_002.xlsx-Table_S4-Unnamed_5
Caption: pr8b00895_si_002.xlsx
Genes (6): ANAPC1, ANAPC2, ANAPC5, CSDE1, PPP3CA, PSME4

Column: pr8b00895_si_002.xlsx-Table_S4-Unnamed_6
Caption: pr8b00895_si_002.xlsx
Genes (6): CPSF3, CSTF3, ERCC3, FUS, GTF2F1, NCBP1

Column: pr8b00895_si_002.xlsx-Table_S4-Unnamed_7
Caption: pr8b00895_si_002.xlsx
Genes (7): CD36, EXOSC7, EXOSC8, EXOSC9, GTPBP1, HELZ2, PNPT1

Column: pr8b00895_si_002.xlsx-Table_S4-Unnamed_8
Caption: pr8b00895_si_002.xlsx
Genes (9): DIMT1, GMPS, GTPBP4, NOC3L, NOC4L, NOP9, POLR1F, TFB1M, WDR3

Column: pr8b00895_si_002.xlsx-Table_S4-Unnamed_9
Caption: pr8b00895_si_002.xlsx
Genes (8): ATM, DDX1, DNAJA3, EIF2AK2, NBN, STAT1, TP53BP1, XRCC5
